Paper: PMC13570198
Gene lists read by software from the paper's tables and supplementary files (Rummagene). Names were converted to human gene symbols, whatever the organism studied; row order is not kept.

Column: CTM2-16-e70755-s001.docx-1-Targets_1
Genes (7): MBTPS1 SSTR2 NPY2R DRD2 ADORA2A OPRM1 HRH1
